Paper: PMC5896562 (part 5 of 67)
Gene lists read by software from the paper's tables and supplementary files (Rummagene). Names were converted to human gene symbols, whatever the organism studied; row order is not kept.

Column: NIHMS882515-supplement-Supp_Table_4.xlsx-GSEA_Genesets_Analyzed-PDHB
Caption: to annotate differentially enriched biological pathways (Fig. 2b, c, Extended Data Fig. 4, and **Supplementary Table 4a–f**)
Genes (2321): AAAS, AARS1, AASS, AATF, ABAT, ABCA3, ABCC1, ABCD3, ABCF2, ABI2, ABL1, ABL2, ACAA1, ACACB, ACAT1, ACAT2, ACP2, ACP5, ACSL3, ACTG1, ACTL6A, ACTN1, ACTR2, ACTR3, ACYP1, ADAM10, ADAM12, ADAM15, ADAM23, ADAMTS1, ADAR, ADD2, ADGRV1, ADI1, ADISSP, ADM, ADORA2B, ADRA1A, ADRM1, ADSL, ADSS2, AFAP1L2, AFF2, AFG3L2, AGBL5, AGFG1, AGFG2, AGL, AGO2, AGPS, AGTPBP1, AHNAK, AHSA1, AIF1L, AIFM1, AIFM2, AK4, AK7, AKAP12, AKAP6, AKAP8, AKNA, AKR1A1, AKR1B1, AKT1, AKT3, ALCAM, ALDH1B1, ALDH2, ALDH6A1, ALDH7A1, ALDOA, ALDOC, ALG11, AMD1, AMFR, AMIGO1, AMOT, AMPD3, AMPH, ANAPC10, ANAPC15, ANAPC4, ANAPC5, ANG, ANGPT1, ANGPTL4, ANK3, ANKH, ANKLE2, ANKRD36B, ANLN, ANO6, ANP32A, ANP32B, ANTXR1, ANXA1, ANXA11, ANXA4, ANXA5, AP1G1, AP1S2, AP2A2, AP2B1, AP2S1, AP4S1, APBB2, APC, APH1B, API5, APIP, APLP1, APOC1, APOC2, APOE, APP, APPBP2, APPL2, APTX, ARAP1, ARC, ARF4, ARF6, ARFIP2, ARG2, ARHGAP11A, ARHGAP23, ARHGAP35, ARHGDIB, ARHGEF1, ARHGEF18, ARHGEF19, ARHGEF25, ARHGEF3, ARHGEF6, ARHGEF7, ARID3A, ARID5A, ARIH2, ARL6IP4, ARL8A, ARMH4, ARNT, ARPC1A, ARPC2, ARPC3, ARPC4, ARRB1, ARRB2, ARSD, ARSL, ART3, ARVCF, ASB7, ASCC1, ASH1L, ASNSD1, ASPH, ASXL1, ASXL2, ATAD2, ATF1, ATF2, ATF3, ATF4, ATG4B, ATG4D, ATM, ATN1, ATP10B, ATP10D, ATP1B1, ATP1B3, ATP2A1, ATP2A2, ATP2A3, ATP5F1C, ATP5IF1, ATP5MC3, ATP5ME, ATP5MF, ATP5MG, ATP5MK, ATP6V0B, ATP6V1E2, ATP8B1, ATR, ATRN, ATRX, ATXN1, AURKA, AZIN1, B2M, B3GALNT1, B3GNT7, B3GNT9, B4GALT1, B4GALT5, B4GALT6, BAD, BAG3, BAG6, BAIAP2L1, BANF1, BARD1, BAX, BBC3, BBOF1, BBS4, BCAN, BCAP29, BCAR1, BCAS3, BCL10, BCL2, BCL2L1, BCL2L11, BCL2L2, BCL6, BCL7B, BDH1, BECN1, BEX1, BEX3, BFSP1, BHLHE40, BICD1, BICD2, BID, BIRC2, BIRC3, BIRC5, BLMH, BLOC1S3, BLOC1S5, BMAL2, BMP1, BMP8A, BMP8B, BMPER, BNIP3, BNIP3L, BOP1, BORCS6, BPGM, BPHL, BPTF, BRAP, BRCA2, BRD9, BROX, BST2, BTG1, BTG2, BTN2A1, BUB1, BUB1B, BYSL, C10orf90, C19orf47, C1QBP, C1QTNF6, C1R, C2CD5, C3orf52, C9orf43, CA2, CAB39, CAB39L, CABYR, CACNB2, CACNB3, CADM1, CADM2, CALD1, CALM3, CALR, CAMK1, CANT1, CANX, CAPN1, CAPN2, CAPZA2, CARM1, CARMIL3, CASP10, CASP3, CASP4, CASP6, CASP7, CASP8, CASP9, CAV2, CBLB, CBR3, CBS, CBX2, CBX6, CBX8, CCDC146, CCDC39, CCDC88A, CCL18, CCM2, CCN1, CCN2, CCNA2, CCNB1, CCND1, CCNE2, CCNG1, CCNG2, CCNK, CCNT1, CCP110, CCT4, CCT6A, CCT8, CD109, CD164, CD22, CD2AP, CD36, CD47, CD55, CD63, CD70, CD81, CD9, CDADC1, CDC20, CDC25A, CDC25B, CDC25C, CDC42, CDC42BPA, CDC42BPB, CDC42BPG, CDC42EP2, CDC42EP3, CDC42EP5, CDC42SE2, CDC45, CDC6, CDCA5, CDCA8, CDH1, CDH13, CDH2, CDH3, CDIPT, CDK1, CDK10, CDK13, CDK2AP1, CDK5R1, CDK6, CDKL5, CDKN1A, CDKN2A, CDKN2B, CDKN2C, CDKN2D, CDKN3, CDR2, CDR2L, CDS1, CDT1, CEBPB, CEBPG, CELF2, CENPA, CENPF, CENPH, CFL1, CFLAR, CGN, CHAF1A, CHAF1B, CHCHD7, CHEK1, CHKB, CHMP1A, CHN1, CHPF, CHPT1, CHRM1, CHRM3, CHRNA5, CHRNB1, CHST11, CHUK, CIAO1, CIC, CIT, CKB, CKS1B, CKS2, CLCN2, CLCN3, CLDN11, CLEC2D, CLK1, CLK2, CLN3, CLTB, CNIH1, CNN2, CNN3, CNOT7, COCH, COL11A2, COL15A1, COL2A1, COL3A1, COL5A2, COL6A1, COL6A2, COL8A2, COL9A2, COL9A3, COMMD10, COMT, COP1, COPE, COPG2, COPS2, COPS5, COPZ1, COQ2, COQ3, COX10, COX11, COX18, COX7A2L, COX7B, CPAP, CPM, CPOX, CPS1, CPT2, CREG1, CRISPLD1, CRK, CRKL, CRNKL1, CRYAB, CSF1, CSGALNACT1, CSK, CSNK1A1, CSNK2A2, CSPG4, CSRNP1, CSRP1, CSRP2, CST3, CSTB, CSTF1, CSTF3, CTCF, CTDSP2, CTDSPL, CTH, CTNNB1, CTNS, CTSD, CTSL, CUL4B, CUX1, CXADR, CXCR4, CXXC1, CXXC5, CYB561, CYB5R1, CYCS, CYFIP1, CYP1B1, CYP2J2, CYTH2, DACT1, DAG1, DAP, DBN1, DCAF13, DCAF7, DCBLD2, DCHS1, DCK, DCLRE1C, DCT, DCTN1, DCTN3, DCTN4, DCTPP1, DDAH1, DDAH2, DDB2, DDIT3, DDIT4, DDR2, DDT, DDX17, DDX24, DDX50, DDX54, DDX6, DDX60L, DEGS1, DEK, DENND1B, DENND5A, DEPDC1B, DEPTOR, DERL1, DERL2, DESI1, DFFB, DGKG, DHDDS, DHODH, DHX36, DHX40, DHX9, DICER1, DIPK1A, DKC1, DLC1, DLGAP4, DLL3, DMC1, DMD, DNAAF10, DNAJB1, DNAJC22, DNAJC3, DND1, DNM1, DNM3, DNPH1, DOCK4, DOLK, DPM1, DPM2, DPM3, DPP7, DRAM1, DRAP1, DRG2, DSC2, DSG2, DSTN, DTD1, DTL, DTX2, DTYMK, DUS3L, DUSP1, DUSP10, DUSP11, DUSP3, DUSP6, DYNC1H1, DYNC2H1, DYNLL1, DYRK1A, DYRK3, DZANK1, E2F1, E2F2, E2F3, E2F4, E2F5, E2F8, E4F1, EBP, ECE2, ECI2, ECM1, ECT2, EDF1, EDRF1, EEF1D, EFEMP2, EGFL7, EGLN3, EGR2, EHD1, EHD3, EHF, EHHADH, EIF1B, EIF2A, EIF2AK1, EIF2AK3, EIF2AK4, EIF2S1, EIF2S3, EIF4A3, EIF4B, EIF4E, EIF4EBP1, EIF4G3, EIF4H, EIF6, ELK1, ELL2, ELMO1, ELOA, ELOVL2, ELOVL4, ELOVL5, ELP1, EMC3, EMILIN2, EMP1, ENC1, ENG, ENO1, ENO2, ENPP1, ENPP2, ENPP4, EPB41L5, EPHA2, EPHA7, EPHB2, EPHB3, EPHX1, EPM2A, EPN1, EPOP, EPOR, EPS15, EPS8, EPS8L2, ERBB2, ERBB3, ERC1, ERCC6, ERCC6L, ERN1, ERO1A, ERRFI1, ESCO2, ESPL1, ESS2, ETHE1, ETS2, ETV4, EVI2A, EVL, EWSR1, EXD2, EXOC1, EXOC2, EXOSC7, EXT2, EXTL3, EYA1, EZH2, EZR, F3, F8, FADD, FAHD2A, FAM110A, FAM169A, FAM204A, FAN1, FANCA, FANCB, FANCI, FASTKD4, FAU, FAXDC2, FBLN1, FBN2, FBP1, FBXL2, FBXL20, FBXL4, FBXL6, FBXO32, FBXO44, FBXO5, FBXW11, FCGRT, FCHSD2, FDXR, FEM1B, FEN1, FERMT2, FGD4, FGF11, FGF12, FGF2, FGFR1, FGFR2, FGFR3, FGFR4, FGL2, FHL2, FHL3, FHOD3, FIBP, FIS1, FKBP5, FLNA, FLNB, FLT3LG, FN1, FNBP1L, FNTA, FOS, FOSL1, FOSL2, FOXD3, FOXF1, FOXJ2, FOXO1, FOXO3, FRAT2, FRMD4B, FRYL, FRZB, FSCN1, FTH1, FTSJ3, FUBP1, FUT4, FXN, FXYD5, FYN, FZD2, FZD4, FZD7, FZD8, GAA, GAB2, GABARAPL1, GABARAPL2, GABBR1, GABRB3, GADD45A, GADD45B, GALK1, GALNT1, GALNT2, GALT, GAPDH, GART, GAS1, GAS7, GATD3, GATM, GBE1, GBP1, GCN1, GDI2, GEM, GFPT2, GGA2, GINS1, GINS2, GIPC1, GJA1, GK, GLMN, GLO1, GLTP, GLUL, GMFB, GMPR, GNA11, GNA12, GNA13, GNAI2, GNAS, GNAZ, GNB1, GNB2, GNE, GNG11, GNG2, GNG4, GNG5, GNG7, GNL1, GNL3, GOLGA2, GOLGA4, GOLM1, GOLPH3, GPAA1, GPANK1, GPAT4, GPATCH2L, GPC1, GPC3, GPCPD1, GPD1, GPD1L, GPI, GPM6A, GPR146, GPSM3, GPT2, GPX1, GRAMD2B, GRB2, GRIN2B, GRK5, GRK6, GSAP, GSDMB, GSK3A, GSN, GSPT1, GSR, GSTA4, GSTK1, GSTM1, GSTM3, GSTM4, GSTO1, GSTT1, GTF2A2, GTF2B, GTF2E2, GTF2F1, GTF2F2, GTF2H1, GTF2H2, GTF2H3, GTF3C1, GTSE1, GULP1, GYPC, GYS1, H1-10, H1-3, H2AC21, H2AC4, H2AC6, H2AX, H2AZ1, H2AZ2, H2BC11, H2BC17, H2BC18, H2BC5, H3-3B, H4C12, H4C16, H4C8, H6PD, HACD3, HADHB, HAT1, HBEGF, HBP1, HCLS1, HDAC1, HDAC10, HDAC5, HDAC9, HDLBP, HELZ, HERPUD1, HES1, HIP1, HIPK2, HIPK3, HLA-A, HLA-B, HLA-DMA, HLA-DPA1, HLA-DPB1, HMCES, HMGA1, HMGB1, HMGB2, HMGCS1, HMOX2, HNRNPA0, HNRNPA1, HNRNPAB, HNRNPC, HNRNPDL, HNRNPF, HNRNPLL, HNRNPR, HOMER3, HOOK2, HOXA10, HOXB13, HOXD9, HPCAL1, HRAS, HS1BP3, HSD17B11, HSDL2, HSF2, HSP90B1, HSPA12A, HSPA1B, HSPA2, HSPA4L, HSPA5, HSPB1, HSPB3, HSPG2, HSPH1, HYAL1, HYOU1, IBTK, ID1, ID2, ID3, IDH2, IDH3A, IER2, IFI30, IFI35, IFIH1, IFIT2, IFIT3, IFITM1, IFNAR2, IFRD1, IGBP1, IGF2R, IGFBP2, IGFBP7, IGSF3, IKZF4, IL12A, IL17D, IL1RAPL1, IL27RA, IL4R, IL6R, ING2, INPP4B, INPP5A, INPP5F, INPPL1, INSIG1, INSR, INTS6, INTS9, IPO4, IPO7, IPO8, IRAK2, IRF7, IRF9, IRS1, ISG20, ISYNA1, ITGA4, ITGA6, ITGA7, ITGAV, ITGB1BP1, ITGB3, ITGB8, ITM2B, ITPA, ITPR1, ITSN1, ITSN2, JAG2, JAK1, JAK2, JAM3, JARID2, JMJD1C, JUN, JUNB, KARS1, KAT2A, KAT5, KAT6B, KATNIP, KBTBD11, KBTBD4, KBTBD8, KCNB2, KCNE4, KCNIP2, KCNJ10, KCNK1, KCNK5, KCNMB4, KCNQ5, KCTD15, KCTD2, KDM4B, KDM5A, KDM5B, KEL, KHDRBS3, KIAA0513, KIF13B, KIF15, KIF1B, KIF20A, KIF21B, KIF23, KIF2A, KIF4B, KIF5A, KIRREL1, KLF10, KLF4, KLF5, KLF6, KLHDC3, KLHL25, KLK6, KLRG1, KMT2A, KMT2C, KPNA4, KPNA5, KPNB1, KRAS, KRCC1, KRR1, KRT18, L3MBTL2, LAMA2, LAMA3, LAMA4, LAMB1, LAMB2, LAMC1, LAMC3, LAMP1, LAMP2, LAMTOR5, LASP1, LATS1, LBR, LCA5L, LDB1, LDHA, LEF1, LEPROT, LGALS1, LGALS3, LGALS3BP, LGALS8, LGMN, LGR4, LHFPL6, LHPP, LIF, LIG1, LIMD2, LIMK1, LIMS1, LIN7C, LIPG, LITAF, LMAN1, LMNA, LMNB1, LNPEP, LONP2, LOX, LPAR2, LPIN1, LPL, LPXN, LRCH1, LRFN4, LRP5, LRP6, LRP8, LRPPRC, LRRC27, LRRC47, LRRN3, LSM11, LST1, LTAP1, LTBP3, LTK, LY6E, LYN, LYRM4, LYRM7, LYSMD1, LZTS1, M6PR, MACF1, MACROD1, MAD1L1, MAD2L1, MAD2L2, MAF, MAFF, MAG, MAGEA3, MAGI2, MAGIX, MAGT1, MALT1, MAML2, MAN1B1, MAN2A1, MAN2B1, MANBA, MANF, MAP2, MAP2K3, MAP2K7, MAP3K10, MAP3K5, MAP3K7, MAP4K2, MAP4K5, MAP6, MAPK1, MAPK12, MAPK14, MAPK3, MAPK4, MAPK6, MAPK7, MAPK8, MAPK9, MAPKAPK3, MAPRE1, MAPT, MARCKS, MARCKSL1, MARK2, MARK3, MARK4, MAT2B, MATN4, MATR3, MAVS, MBOAT7, MBP, MCAT, MCFD2, MCL1, MCM10, MCM2, MCM4, MCM5, MCM6, MCM7, MCTP1, MCUR1, MDFI, MDM2, ME3, MED1, MED12, MED13, MED14, MED15, MED16, MED17, MED18, MED21, MED30, MED7, MEF2A, MEF2C, MEIS2, MELK, MERTK, MEST, MET, METAP1, METRNL, METTL25B, MFAP2, MFAP3L, MFGE8, MFN1, MFN2, MFSD8, MGAT1, MGAT4A, MGST1, MGST2, MIA2, MIA3, MICAL2, MINK1, MIOS, MITF, MKI67, MLLT3, MMP14, MMP2, MNMIP1, MPDU1, MPP7, MPPED2, MPST, MPV17, MR1, MRAP2, MRE11, MRPL28, MRPL32, MRPL35, MRPL49, MRPL52, MRPS11, MRPS22, MRPS35, MSH2, MSH6, MSRB2, MST1, MSX1, MT1A, MT1F, MT1M, MT1X, MT2A, MTCH2, MTERF1, MTF1, MTF2, MTIF2, MTMR7, MTMR9, MTRF1, MTUS1, MTX2, MX1, MXI1, MXRA8, MYADM, MYB, MYBBP1A, MYC, MYCBP2, MYCL, MYD88, MYEF2, MYH9, MYLK, MYO18A, MYO6, MYRF, NAA10, NABP1, NACC2, NANS, NAP1L1, NAPA, NAPG, NASP, NAV3, NBN, NCAPD2, NCAPH, NCDN, NCK1, NCK2, NCKAP5L, NCOA1, NCOA6, NCSTN, NDC80, NDE1, NDFIP1, NDRG1, NDRG2, NDRG3, NDUFA2, NDUFA3, NDUFA6, NDUFA8, NDUFAB1, NDUFC2, NDUFS2, NDUFS4, NDUFS8, NECTIN1, NECTIN2, NEDD1, NEDD4, NEDD9, NEIL3, NEK2, NEK6, NEO1, NES, NETO2, NFAT5, NFATC2, NFE2L1, NFE2L2, NFE2L3, NFIB, NFIL3, NFKB1, NFKB2, NFKBIA, NFKBIB, NFKBIL1, NFKBIZ, NHEJ1, NID1, NID2, NINJ1, NIPAL3, NIT2, NKX3-1, NLGN1, NLGN4X, NME2, NME3, NMI, NNT, NOC2L, NOD1, NOD2, NOL12, NOL3, NONO, NOP16, NOP2, NOP53, NOP56, NOP58, NOTCH1, NOTCH4, NPC1, NPC2, NPM2, NPR3, NPTN, NR1D2, NR4A1, NR4A2, NR4A3, NRAS, NRCAM, NRDC, NRG2, NRL, NRP1, NRSN2, NSD1, NSD3, NSMAF, NUCB1, NUCKS1, NUDT1, NUDT13, NUDT3, NUMA1, NUP107, NUP153, NUP155, NUP214, NUP58, NUP62, NUP62CL, NUP88, NUP93, NUPR1, NVL, NXT2, OAS1, OAT, OAZ3, OBSL1, ODC1, OGFRL1, OGG1, OGT, OLFML2A, OPHN1, OPTN, ORC1, ORC2, ORC6, OSBPL3, OSER1, OSMR, OXCT2, OXNAD1, OXR1, P2RX4, P3H1, P3H4, PA2G4, PABPC1, PABPC1L, PABPC4, PADI2, PAFAH1B1, PAIP1, PAK4, PALLD, PALM, PAM, PAPSS1, PARD3, PARD3B, PARD6B, PARP1, PARP12, PARVB, PAWR, PBK, PBX2, PBX3, PC, PCCB, PCDH9, PCK2, PCLAF, PCNA, PCNP, PCNX2, PCP4L1, PCYOX1, PCYT2, PDAP1, PDCD4, PDE3B, PDE6B, PDGFD, PDGFRA, PDGFRL, PDIA4, PDK1, PDLIM3, PDLIM4, PDLIM5, PDP2, PDXDC1, PDXP, PEA15, PEG10, PEPD, PER1, PERP, PEX11A, PEX12, PEX19, PFAS, PFDN2, PFDN4, PFKFB4, PFKL, PFKM, PFN1, PGAM1, PGAP4, PGF, PGM1, PGM5, PHB1, PHF1, PHF11, PHKA2, PHLDA1, PHLDA2, PHLDB3, PHLPP1, PHTF2, PHYH, PI4K2A, PI4KB, PIAS1, PICK1, PIEZO1, PIGC, PIGL, PIGU, PIGV, PIK3CA, PIK3R1, PIK3R2, PIK3R4, PIM1, PIMREG, PIN1, PIN4, PIP4P1, PIP5K1C, PITPNM1, PKD2, PKN1, PLA2G4B, PLAAT1, PLAAT3, PLAAT4, PLAT, PLBD1, PLCB4, PLCE1, PLD1, PLEC, PLEKHG5, PLK1, PLK4, PLOD1, PLOD2, PLPP3, PLRG1, PLTP, PMAIP1, PML, PMP22, PNKP, PNRC1, PNRC2, PODXL, POLA1, POLA2, POLD1, POLD2, POLD3, POLE, POLE2, POLG2, POLI, POLR2A, POLR2B, POLR2C, POLR2D, POLR2E, POLR2H, POLR2I, POLR2J, POLR2J2, POLR2K, POLR2L, POLR3GL, PON2, POSTN, PPARD, PPARGC1A, PPARGC1B, PPFIBP2, PPID, PPIE, PPIH, PPM1B, PPM1D, PPM1F, PPP1R12B, PPP1R15A, PPP1R1C, PPP1R26, PPP1R3C, PPP1R3E, PPP1R7, PPP1R9A, PPP2CA, PPP2R2A, PPP2R2C, PPP2R5B, PPP2R5C, PPP2R5D, PPP3CA, PPP3CB, PPT1, PRAF2, PRC1, PRCC, PRDM4, PRDX1, PRDX2, PRDX3, PRDX4, PRKACB, PRKAR1B, PRKAR2A, PRKAR2B, PRKCA, PRKCD, PRKCE, PRKCI, PRKCSH, PRKCZ, PRKRA, PRKX, PRMT1, PRNP, PROS1, PROSER3, PRPF31, PRPF40A, PRR5, PRRG1, PRSS23, PRUNE2, PRXL2C, PSAT1, PSD3, PSEN1, PSMA2, PSMA3, PSMA7, PSMB1, PSMB10, PSMB4, PSMB5, PSMB6, PSMB7, PSMB9, PSMC1, PSMC2, PSMC3, PSMC3IP, PSMC5, PSMC6, PSMD8, PSMD9, PSME1, PSME3IP1, PSME4, PSPH, PTBP1, PTDSS2, PTK2, PTK2B, PTP4A2, PTPA, PTPN11, PTPN4, PTPRF, PTPRG, PTPRS, PTTG1, PUDP, PURA, PURB, PUS1, PXDN, PXK, PYGL, QDPR, QKI, QSOX1, RAB13, RAB14, RAB27A, RAB34, RAB35, RAB3B, RAB3D, RAB5A, RAB5B, RAB6A, RAB7A, RAB8B, RABGAP1, RAC1, RAC3, RACGAP1, RACK1, RAD1, RAD17, RAD23B, RAD51AP1, RAD51C, RAD52, RAD54B, RAD9A, RADX, RAE1, RALBP1, RAMP2, RAN, RANGAP1, RAP1A, RAPGEF1, RAPGEFL1, RARG, RARRES1, RARS2, RASA1, RASAL1, RASGRP1, RASL11B, RASSF3, RASSF4, RASSF5, RB1, RBBP4, RBM25, RBM5, RBMS1, RBMS3, RBP1, RBPJ, RBPMS, RBSN, RCAN1, RCC1, RCOR1, RDH5, RDX, REC8, RECQL, REEP1, RELA, RELB, RER1, RERG, RETREG2, REXO1, REXO2, RFC1, RFC2, RFC3, RFC4, RFC5, RFK, RGL1, RGS10, RGS2, RHOA, RHOB, RHOBTB1, RHOBTB3, RHOC, RHOG, RHOV, RIN2, RINL, RINT1, RIOK3, RIPK1, RLIG1, RLIM, RMC1, RNASE1, RNASE4, RNF113A, RNF114, RNF125, RNF138, RNF144B, RNF149, RNF150, RNF166, RNF181, RNF182, RNF19A, RNF217, RNF24, RNGTT, RNPEPL1, ROBO1, ROCK1, ROCK2, ROGDI, RPA2, RPA3, RPAIN, RPF2, RPIA, RPL10A, RPL13A, RPL18A, RPL26, RPL29, RPL35, RPL36, RPL39L, RPL6, RPL8, RPL9, RPP30, RPS11, RPS12, RPS18, RPS19, RPS2, RPS3, RPS6, RPS6KA1, RPS6KA3, RPS6KA5, RPS6KB2, RPS7, RPS9, RRAGD, RRAS2, RREB1, RRM2, RTL6, RTN2, RTN4, RUFY3, RUNX1, RUVBL1, RUVBL2, RXRA, RYK, S100A16, S100A4, S1PR5, SACM1L, SALL1, SAMD9, SAMHD1, SAP30BP, SARS2, SART3, SAT1, SATB1, SBF1, SBF2, SCAMP3, SCARB1, SCFD1, SCFD2, SCHIP1, SCNN1D, SCRN1, SCUBE2, SCYL3, SDC1, SDC2, SDF2, SDF2L1, SDHC, SEC23A, SEH1L, SEL1L, SEL1L3, SELENOM, SELENOW, SELL, SEMA3B, SEMA3C, SEMA3D, SERINC2, SERP1, SERPINA3, SERPINE2, SERPINF1, SERPINH1, SERPINI1, SESN2, SET, SF3A2, SFPQ, SFRP1, SFT2D3, SGCB, SGCD, SGK1, SGO1, SH2B2, SH3BGRL3, SH3BP4, SHB, SHC1, SHC2, SHMT2, SIAH1, SIPA1, SIPA1L1, SIRT2, SKIC2, SLAMF9, SLC11A2, SLC16A1, SLC16A3, SLC16A6, SLC16A9, SLC19A1, SLC19A2, SLC20A1, SLC24A1, SLC25A10, SLC25A15, SLC25A20, SLC25A25, SLC25A37, SLC25A4, SLC25A5, SLC26A11, SLC27A2, SLC27A5, SLC29A1, SLC29A2, SLC2A1, SLC2A13, SLC2A3, SLC30A5, SLC31A1, SLC31A2, SLC35H1, SLC37A4, SLC38A1, SLC38A2, SLC38A5, SLC38A6, SLC39A14, SLC39A7, SLC39A8, SLC45A3, SLC4A3, SLC4A7, SLC50A1, SLC6A9, SLC7A1, SLC7A5, SLC7A8, SLC9A6, SLC9A8, SLFN13, SLPI, SMAD3, SMAD4, SMAD5, SMAD7, SMARCA1, SMARCAL1, SMARCE1, SMC1A, SMC5, SMG9, SMO, SMPD1, SMPD2, SMPD4, SMUG1, SNAI1, SNAP25, SNAPC4, SNAPIN, SND1, SNRNP200, SNRPA1, SNRPB, SNRPB2, SNRPD1, SNRPD3, SNW1, SNX1, SNX32, SNX6, SOAT1, SOCS2, SOD1, SOD2, SOS1, SOX4, SOX6, SOX7, SOX8, SP1, SP100, SP110, SPAG5, SPAG9, SPHK1, SPICE1, SPOCK1, SPON2, SPP1, SPRY1, SPRY2, SPTAN1, SPTBN1, SPTLC2, SQSTM1, SRC, SRCIN1, SRGN, SRPRA, SRPRB, SRSF1, SRSF10, SRSF2, SRSF5, SRSF6, SRSF7, SSBP2, SSBP3, SSH2, SSR1, SSX2IP, ST13, ST6GALNAC4, ST8SIA5, STARD10, STAT1, STAT3, STAT5B, STAT6, STC1, STK11, STK11IP, STK25, STK3, STK32C, STK39, STMN1, STOM, STOML2, STT3B, STUB1, STX12, STXBP1, STXBP3, SUB1, SUCLA2, SUCLG1, SULF2, SULT1A1, SUMO1, SURF1, SUV39H1, SVIL, SYDE1, SYNCRIP, SYNE1, SYNPO, SYT11, SYTL4, TAB1, TAB2, TAF13, TAF1D, TAF2, TAF3, TAF4B, TAF9, TAGLN2, TAOK2, TAP1, TAP2, TAPBP, TARBP2, TAX1BP1, TBC1D16, TBC1D20, TBCB, TBCEL, TBK1, TBL1X, TBL1XR1, TBP, TCAF1, TCEAL9, TCF25, TCF4, TCFL5, TCP1, TEAD1, TERF1, TERT, TF, TFAM, TFB2M, TFDP1, TFDP2, TFPI2, TFRC, TGFB1I1, TGFB2, TGFB3, TGFBR2, THAP2, THBS1, THBS2, THBS4, THOC6, THRB, THY1, TIAM1, TIAM2, TIMM23, TIMP1, TIMP4, TIPARP, TIRAP, TK1, TLE1, TLE2, TLE4, TLK2, TLR2, TM4SF1, TMBIM1, TMBIM6, TMED2, TMEFF2, TMEM147, TMEM158, TMEM164, TMEM205, TMEM33, TMEM38A, TMEM59, TMLHE, TMOD1, TMPO, TMSB15A, TMX4, TNC, TNFAIP3, TNFAIP8, TNFRSF12A, TNFRSF1A, TNFRSF21, TNFSF13, TNFSF9, TNK2, TNKS2, TNPO3, TNRC6B, TOB1, TOGARAM1, TOM1, TONSL, TOP2A, TOP3B, TOP6BL, TOPBP1, TP53, TP53I11, TP53INP1, TPD52L1, TPI1, TPM1, TPM2, TPM3, TPM4, TPP2, TPPP, TPST2, TPX2, TRAF1, TRAF3IP2, TRAF4, TRAF5, TRAM2, TRAP1, TRAPPC2, TRERF1, TRIAP1, TRIB1, TRIB2, TRIB3, TRIM2, TRIM21, TRIM22, TRIM23, TRIM26, TRIM44, TRIM8, TRIO, TRIP13, TRIP6, TRNP1, TRO, TRPC4AP, TRPS1, TSC1, TSC22D2, TSC22D3, TSC22D4, TSEN15, TSFM, TSKU, TSPAN12, TSPAN5, TSPYL2, TST, TTC33, TUBA1A, TUBA1B, TUBA4A, TUBB2B, TUBB6, TUBE1, TUG1, TWF1, TXN2, TXNDC16, TXNIP, TXNRD1, TYW2, U2AF1, UBB, UBE2C, UBE2D3, UBE2E3, UBE2F, UBE2I, UBE2J1, UBE2L3, UBE2M, UBE2N, UBE2T, UBE2V2, UBL3, UBL7, UBLCP1, UBP1, UBR5, UCHL5, UCP2, UFM1, UGDH, UHMK1, UMPS, UNG, UPP1, USF1, USO1, USP14, USP21, USP34, USP46, USP9X, UTP11, UXT, VAC14, VAMP4, VAMP5, VAMP8, VARS1, VAV2, VCAN, VDAC1, VDAC2, VDAC3, VDR, VEGFA, VEZF1, VHL, VKORC1, VPS26C, VPS4A, VPS4B, VTI1A, VTI1B, VWA5A, VWF, WDR33, WDR74, WFDC1, WFS1, WIPI1, WRAP53, WSCD1, WWC1, WWP2, WWTR1, XPA, XPO1, XPO4, XRCC4, YBX3, YEATS2, YIPF6, YWHAE, YWHAZ, YY1, ZBTB1, ZBTB14, ZBTB18, ZBTB25, ZC3H12A, ZC3H15, ZDHHC14, ZEB1, ZER1, ZFAND3, ZFAND6, ZFP36, ZFP69B, ZFR, ZHX1, ZHX3, ZMIZ2, ZMPSTE24, ZMYM2, ZMYND19, ZNF133, ZNF146, ZNF154, ZNF185, ZNF217, ZNF254, ZNF256, ZNF33B, ZNF367, ZNF397, ZNF543, ZNF593, ZNF649, ZNF652, ZNF703, ZNF814, ZNHIT3, ZNRF2, ZSCAN16, ZSCAN21, ZW10, ZWINT, ZYX
